Gene lists read by software from the paper's tables and supplementary files (Rummagene). Names were converted to human gene symbols, whatever the organism studied; row order is not kept.

Genes (2152): AURKC, ADORA3, HIGD1A, PGAP3, SUZ12, ELOB, PGP, ZSCAN22, ENHO, MYBL2, CWF19L1, GGNBP2, TMEM204, IPO8, LONP2, HAS3, FBN2, UBE2R2, NLRC3, UBE2V1, PKD1, GLOD4, FAM53B, MLXIP, RHOB, STAP2, SDC3, RNF146, RPL4, NPM2, IL18, GPR19, GPATCH1, PAXIP1, ROM1, CFAP20, SNAP23, PLBD1, RNF187, MAPRE1, HAVCR1, MRPS16, BAZ1A, PEF1, ARHGEF17, NADK, IAH1, PM20D1, DSC1, PI4K2B, CNNM4, NEK10, PARP3, TMEM14A, ADAMTSL4, STAT3, TSNARE1, SNX21, SPTLC1, SLU7, HACL2, NT5C3B, FAHD1, TMEM9B, MERTK, TBC1D17, GRB2, TSC22D2, SEPTIN9, TMPRSS13, ZNF583, ZFYVE26, ZBED3, ESPNL, SELENOM, CAPG, CREBRF, CMIP, ARLN, ZBTB10, COA1, MARCHF2, ADAMTS17, TRIM58, NUDCD3, KLRG1, ZFPM1, B4GALT7, GCDH, FXYD5, GRB14, HEBP1, DPY19L2, NRF1, RBM34, P2RX4, FBXO31, CALCOCO2, NPIPB15, TOX4, GTSF1L, APH1B, ZRANB3, ERCC4, RCN3, WFDC3, THUMPD1, USP53, PFKP, UBR5, ZNF578, ABHD5, SPCS2, C8orf58, CXCR1, LRRC41, FAM162A, GPATCH2L, IKZF5, INTS15, SPG7, GLRX3, CLN3, ARHGDIB, NUFIP1, MFF, CCDC127, CDKN2D, CCDC124, OR2B6, RABGGTB, MPI, RSBN1L, CKB, PHIP, KLF4, MPPE1, PLEKHA4, ZNF746, RPL21, IMP4, HCN3, VMA22, CMTM6, ADCY3, MSRB2, CEBPA, CLCF1, TM9SF3, AGL, RRP7A, SYCE1L, PAQR5, CDS1, CTNND1, FAM53A, GNG7, CTDSPL, ZNF777, HMGXB3, GPBAR1, SF3B2, TMBIM6, TMA7, SPRTN, TM9SF1, NEMP2, FBXW2, EFHC1, MTLN, PRR16, RALY, ZNF285, MRPL2, KRTAP29-1, C6orf163, CHCHD5, NSMCE4A, NECAP2, RAB21, GGT1, SPA17, SON, FKBP2, SEC14L4, AK5, SLC25A23, SHPRH, IRS1, KHDC1, SAC3D1, XRCC5, ZNF782, FYRD1, ST3GAL2, ATXN7L3, RARG, MTX2, ZBED8, PARG, ZWILCH, PDE6D, ITGAX, TYSND1, ZKSCAN4, NKIRAS2, NUP50, MTFP1, ZSWIM1, NIFK, PIP4K2C, GORAB, ZSCAN12, LMCD1, BAP1, DOK6, GPR75-ASB3, RBM12, STAG1, AKIRIN1, EML3, HSP90AA1, IMPDH2, ISCA1, FMNL3, PTGDR, SCOC, STAT2, TGM2, ATF5, NPPA, IER2, POLR2J2, PRPF39, CARHSP1, TPST2, CEP192, BIRC7, ARK2N, KIF11, BAG5, ZNF615, ZMYM5, CNFN, MACO1, SNRPD2, MC1R, EDEM3, PCK2, BAK1, FILIP1L, TAF1C, DNAJC5B, PDS5B, ZNF365, KGD4, FAM177A1, RAB35, ZSCAN25, SNX2, LRRC37A2, RPL39L, SPTLC2, SMCR8, PHF2, LMAN2L, GLUL, PIK3C2A, LIG1, ZBTB35, ZYG11B, MRPL14, RNF43, TIMM29, PPP1R12C, RAN, EIF4A1, MMP23B, DRAM1, C1QBP, TCTN2, STK38, STK39, SAAL1, HS2ST1, SRSF10, LLPH, C19orf47, MED13, SHB, PHOSPHO2, MYO19, SLC49A3, ABHD13, TIGD5, METTL16, RPAP1, PNPLA2, DMAC2, SENP2, ADORA1, ARF1, ZZEF1, GOLGA3, ZNF106, KPNA6, GAS1, RNF175, ST3GAL4, CYB5B, CCT6A, URB1, DHRS4, BBS9, MSMP, HIBCH, PNMA8A, ATRIP, STMP1, IL40, KCTD9, SACK1H, PARL, MOB1B, ARL2, UBE2D1, ZNF24, ACOT4, TLK1, ARV1, SLC11A1, RARB, PAX8, CENPF, PCMT1, PDRG1, TLR2, TRAF1, TNFRSF18, NABP1, TNPO3, VIPAS39, STK24, GANAB, PTGES3, PIAS3, NRP1, MMUT, MYL12B, NRGN, METTL22, CAND1, MVB12A, DECR2, LKAAEAR1, ANKRD65, EIF3I, EXT1, ORAI3, HEMK2, EXD2, NFYC, MSTO1, DHRS11, ZNF77, SRPK2, TAF6L, AGAP9, FGFRL1, SPC24, SNRK, ARMC3, DUSP5, CYP2R1, TMF1, SLC16A3, ELP5, TNFAIP8, FAM234B, RERE, H6PD, TSLIG2, NET1, TMEM263, FUT8, TRIM46, SRP14, CTSO, RMP24, LINGO4, TMCC1, LSM4, MGMT, DNAJB4, NR1I2, CCDC3, CASP3, CUL7, HELLS, CDC42BPG, FCER2, TRIM65, CSKMT, WSB1, PDCD10, PEX10, JOSD1, STARD9, ZNF704, MAPK7, C2, PRELID3A, ID2, EXOSC2, MICOS10, ACSM1, CAT, TARBP1, CA11, NT5DC1, SSPN, LGR6, PRPH2, EPHA10, SRGAP3, SNTB2, HMGN1, RRP36, INTS13, KANSL1L, GAB1, TMEM81, NOD1, FLT1, ZBTB5, TOP1MT, SPATC1, MON1B, SCAF11, CBL, ASNSD1, SHMT1, RDH11, ASIC3, MCM4, ORM2, SLC25A41, MBOAT7, MBP, HOMEZ, EXOSC9, TXLNA, CRACDL, CREB5, TFAM, SPRED1, NPEPPS, CRAMP1, ACOX1, GSR, SLX1A, GBP4, VPS13C, TP53INP1, C1orf21, NDOR1, XKR9, PCYOX1L, CCDC85B, RNF2, PTPN1, LAMA2, XPO7, AOPEP, UBE4B, SLC35C1, HSF2BP, ILRUN, UBE2E3, EZH1, RPRD1A, LGALS12, ANTKMT, PRKAG3, MACROH2A2, TCEA3, NUBP2, FYCO1, ZNF335, INO80E, SEMA3C, TAP1, CLNS1A, TMEM178B, BLOC1S2, CRAT, SLC39A13, SLC5A10, ARNT, MAP2K3, CDC26, VIL1, ADM5, PSMD1, CYP2S1, BCS1L, VWDE, RPE, MKRN2, ARMC7, ARHGAP19, MOB2, SKAP1, ERC1, GPR135, DCPS, SIN3A, ASPSCR1, UTP6, MTG2, CALHM1, MAML1, MRAS, UNC5B, ITIH4, VPS29, ZC3H7A, PLEKHB2, PLCH1, ARHGAP42, SERPINB6, LY86, SARNP, TMCC2, HCAR3, DDX31, CORO2A, ITM2B, DARS2, STX5, AP4E1, GEMIN2, PCED1B, CD164, MAP4K4, MYO1G, FANCF, TMEM186, GSDMB, TMBIM1, UBE2C, MAP3K5, LNPK, UBR4, TTC21A, PALM, SMPD3, BRICD5, EZR, CSAD, HEATR6, PHF19, RETREG1, FAIM, GMPPB, UBA52, GIPR, ZNF433, KLHL12, ANO9, LRRC28, MSH6, SNX29, USP24, LRRC75B, GTF2E2, CCDC92, H2AC6, NOP53, CEP57, VAMP4, CD70, EXOC5, EPB41, MARCHF1, LARP1B, RBM45, ARL15, IREB2, EGF, H1-0, MYL6, SLC10A7, HIC2, MAP1A, EIF5, TOR3A, ENTPD1, CCL4L2, CCND1, CABP5, C14orf119, IQSEC1, MAX, YME1L1, EEA1, ZNHIT3, PAFAH1B3, CHMP1B, ARHGAP9, POLR2J, DPYSL4, HORMAD1, DDX17, CLEC1B, SHISA5, RGS2, RTN4, UBE2Z, TRA, B3GALT6, RPS6KB1, TONSL, TPSB2, CSRP1, RPP21, FGD2, S100A13, DCK, ARID3B, RNF112, H2AZ1, FIGNL2, H2AC18, TLDC2, IRF5, FARP1, CLASP1, NPC1, INCA1, LRP10, GPR137, SIRPA, SULT1B1, KLC4, LCLAT1, CPLANE1, TSSK6, MATK, PRMT2, PLEKHO2, ELF2, RGS9, DLGAP4, RNF182, F2RL1, DENND5B, FBF1, GPR83, MLLT1, TXNL4B, KLC1, RSRC2, OGFRL1, ERAP2, TRAPPC2L, TRANK1, ERGIC3, CRCP, NFKBIE, ZCCHC8, CTNNAL1, TTLL4, TMX2, CCT2, WSB2, SPECC1, CNKSR1, ANO10, LYNX1, PYROXD1, FBLL1, CDR2, R3HDM4, ZNF559, BCKDHB, NME1, SPP1, KDM3B, TRIM7, USP35, GM2A, TEPSIN, SLC27A3, STK35, SGF29, KCNAB3, MAP2, SUSD1, TRMO, LY9, KATNA1, STMN3, NCOR1, SEC23IP, GCNT2, PLEKHH2, ACOT8, TNFRSF4, XRRA1, ADSS1, POLDIP3, CILP, PTPRA, ZSCAN29, RAB6A, STIMATE, CHMP1A, PNPLA8, PFN2, ADORA2B, GET1, WDR20, ORAI2, ZNF835, SYTL2, MROH6, PABIR1, SUGP2, EFCAB13, IL18RAP, ZNF76, TLCD5, RAF1, CD109, HSPA12B, SGO2, MS4A7, ACSL3, ESR2, INSR, CNOT2, HAGH, ARHGAP12, MPO, SNAPIN, MED9, SYDE1, SENP1, GIT2, CD59, SAMHD1, SUCLA2, H4C16, HIF1AN, LST1, CPSF3, NMT2, CDK2, SPIRE2, MRPL28, PPP2R5D, SYCE2, HSBP1L1, C10orf88, SLC30A5, CSTF1, RHOT1, NOP58, MBD6, ARL2BP, ZSWIM4, HSPA4, DOK2, DDIT3, REM2, TMEM258, SNX10, PLXND1, CACNA2D3, CYB5R3, LMTK1, MRPL20, RNF25, ACSM3, NCKAP1L, RCBTB2, SLC38A1, CDC42BPB, TIMCC, TMEM150A, DAAM2, PXDN, TSHZ2, RORA, SLC4A2, POLR3B, TGS1, TUT7, LRRC7, ASB8, HK1, STX2, RANGRF, COMMD4, LARS2, PIP4P2, EIPR1, CD8A, ASB3, UNC13D, PTAFR, PECR, TUFM, PARD3, SPINK2, DIP2B, TNNC2, TBC1D10A, NUP214, PARM1, COG5, NNT, DCAF12, SPTBN1, SELENOF, HACL1, ABRAXAS2, SERPING1, ALDOB, TMTC4, TIAL1, RWDD4, METAP2, MYLIP, ZBTB17, TET2, MLH3, PASK, SAV1, SLC12A9, WDR81, PSMD13, GSDME, RBP7, DENR, MAP4K5, JAML, SAT2, TMED8, GNA11, ILF3, COA4, TRIM32, EEF1D, ARVCF, MXD1, AMDHD2, TNFSF13, GOLGA7B, VPS28, VXN, PLEKHB1, VEZT, COPS7A, SMAD7, FADD, RAB33B, CPXM1, TOMM5, TSEN34, SRF, POLR2C, SLC4A4, CHRNB2, XYLB, RPF2, EMB, UBXN4, SLC26A6, PPP1R14C, IL11RA, TBC1D2, ERN1, SCNM1, ATOX1, COX16, UTP18, ARRDC2, TPI1, ZBTB6, PLTP, COL17A1, PPP4C, DAB2IP, B9D2, GNPTAB, ACYP1, ZNF671, IQGAP1, TMT1A, RABEP1, ARID5B, QSOX2, HAGHL, SLC25A26, ATP5MC1, ZNF544, XKR6, MTX1, FMNL2, SPDYE6, ILKAP, CBX6, RICTOR, SLC41A1, SHLD3, RFLNB, FBXW8, PPP1R14B, SNIP1, AGGF1, COX8A, STK17A, FOXK1, BCL2L14, MAFB, ARHGEF19, CELSR1, NAGS, SLC25A36, DAPP1, CPT1A, TTLL9, HAAO, TBC1D30, SUPV3L1, PREP, FARP2, DYNLT1, SOX7, WDR59, AP5M1, PPP6C, COLQ, SBF1, GPANK1, PCMTD1, KIF20B, C6orf120, MICALL1, CAMTA2, MYOF, MTIF3, ARF3, POLE2, SPMIP8, GGPS1, STRIP1, RELT, ING1, ADAM15, PARN, PSMD3, FOXP4, NEU1, ADIPOR1, ZNF23, ANP32B, GADD45G, C8orf82, VCP, KIAA0319, ZNF490, SNAP47, UBE2F, RIOK3, TOM1, FCGRT, ACBD4, H1-10, CCNC, ANXA2, RFT1, RYK, CSTA, RNH1, STRBP, PTPRU, ZMYND15, PES1, MEN1, SH3BGRL2, TMEM60, ABCG2, SLC13A5, ZBTB43, MRPS14, CCDC136, ZMYM2, RBCK1, TARP, ZCCHC17, ARHGAP10, SFI1, GALC, CABLES1, NDFIP1, GSAP, PTGDR2, ITGB1, RABGAP1L, TUBGCP4, SLC27A5, CORT, PDSS1, ATP2A2, MAD1L1, TIMM21, TASOR2, SLC25A4, ATF7IP, TTC19, PHC2, EEF1G, ZNF696, STXBP5, RASGRP3, SPATA32, COX15, PEAR1, SIDT2, SPDYC, FSD1L, NOC3L, PKD2L1, KIF26A, MED28, PNLDC1, CUBN, CEP162, ODAPH, WDR18, AIM2, TGM3, PLCD1, LMF1, FBXL20, MPZL2, CCDC7, LNPEP, RBMS1, PLAAT4, CHCHD2, VPS35L, RHPN2, SCP2, IQCN, SERPINE1, METRN, CEND1, SLC2A4, CHD2, RAD18, BBOF1, TXNL1, TYK2, APH1A, PAQR3, CNTRL, CSNK1G3, WNT11, IRAK3, NOP9, PPP5C, SS18L1, CLMB, LILRA3, PSMD11, KCTD20, ZDHHC12, SH3RF1, SGMS1, MAP2K5, ASRGL1, AGBL2, XRCC1, C2orf42, CD63, TYMP, PDE7A, IFT38, RELCH, DSG2, ORMDL1, ZNF540, ECHDC2, TMBIM4, CHRNE, MS4A6A, ZNF232, TGFBR1, RNF150, LY6G6C, DEFA4, MTMR2, REEP5, BHLHE41, CERS2, KLHDC8B, ZNF71, ZMIZ2, SEC14L3, DNAJB14, SHROOM1, UTP11, ZNF486, ATP13A2, NIT2, MYPOP, KNSTRN, ARHGEF11, TLE3, CHFR, CR1, POLA2, SNUPN, BCL7C, ITM2C, PURB, ZNF319, ANKS3, IL15, PTPA, ZHX2, PHF20, SCO2, TSR3, EIF3CL, VSIG10, H1-7, YPEL5, ATP2A1, NUP210, UCP2, HELB, PIGP, RGMB, PIF1, DERL1, H4C12, DSC2, PDLIM7, FAM168B, SHPK, DUSP3, FDX1, CACNA2D2, C1GALT1, RAI1, LYPD2, RPS6KL1, POLR1D, RGCC, DNAH1, TAGLN, ARL6IP1, VAMP8, ICA1L, ZFP82, TBC1D12, RPL12, PPL, MRPS31, LPP, FOXI1, IMPG2, TMEM86B, ARPC2, INTS11, ACVR2B, FANCD2, NOM1, GPATCH2, NTAN1, FHIP1A, ZNF343, SUOX, SQSTM1, MAFF, SPINDOC, RTN4RL1, ALKBH5, SNPH, SCML4, PPIF, C1orf87, ZDHHC4, BRIP1, EFNA1, NPL, SS18, ZNF263, XRN1, SUGCT, ASF1A, NDUFAF6, MS4A2, AHI1, COL4A2, ACSS2, HKDC1, ACTN1, FLYWCH1, NGDN, CIAO1, TOMM70, FST, ICAM2, ZSWIM7, FZD6, ACOT2, ANKRD11, SMAP1, COMMD10, CRPPA, DTX3L, DPY19L1, DKK3, ST14, CTDNEP1, CDC34, PNKD, COX14, CDK5R1, WDR4, SNRPE, PRTFDC1, LGALS3BP, SULT1A2, WDPCP, SLC23A3, WBP11, USB1, CDC14B, DES, PTP4A3, CEP250, SLC39A4, LGALS9C, PLEKHA8, CYSLTR2, ZNF605, HARS2, RAPH1, EXOC4, N4BP2L2, COQ3, NUAK2, CALCRL, C1orf54, ZNF805, GFPT1, PRKCE, PTDSS1, RNPS1, ACVR1B, AK2, PWWP2B, MTUS1, PREX1, ANKRD9, ERAP1, RECQL, APOBEC3D, RPL32, MRPS10, DEDD2, TP53I13, SCIMP, WDR55, H2AJ, TMT1B, RPS27L, THBD, SEC63, UBXN8, EIF4E, LIMD1, LTN1, MYLK, MTRR, BLM, XPNPEP1, WAC, CGN, MPC1, MGAT3, VPS37A, ZNF362, GP9, G6PC3, ACADVL, MTERF4, EIF3H, LRRC23, ZNF667, HADH, RHCE, TRMT5, PRCP, ANKLE2, SEC14L2, SLC15A4, SEMA6B, ABCC6, NEDD8, RBMS2, DPYSL2, PLIN2, TNIP3, SIAE, NDRG1, SIGIRR, DAB2, DNLZ, MXI1, GPR157, ANTXR2, TSHR, SPAG9, ZNF280D, DPH3, PRPF4, RASGRP1, PSD4, ZSWIM3, YJEFN3, IRAG1, PABPC4, BOD1L1, PKHD1L1, SF3B3, CA4, DNAAF1, TUSC2, CLASRP, ZNF500, PPARG, EPHB2, DNAAF2, RUNX3, DGCR6L, NRIP1, TEX2, HAUS8, TUT4, TSPOAP1, MRPL51, MYCBP2, CYBA, MAP2K1, MGAT1, PRKAR1A, MSRA, DDIT4, PROS1, GFPT2, RFX2, FAM110C, NUP88, ABCF2, METTL8, ACLY, OXER1, GUCY2C, ALDH3A2, CCM2, FAM76B, ZBTB38, UBXN2A, GPR85, IP6K1, CRYZL1, YPEL1, MPZL3, ZNF829, RSPH10B, RBPMS, SPOCK2, CC2D1B, PIGW, ZNF470, AAMP, CISD2, AP1B1, RPH3AL, SPSB2, PPFIBP1, POU6F1, ARFGAP3, MOB3B, RUFY3, STK17B, FAM120AOS, NIN, PHF10, ERGIC2, IVNS1ABP, ORM1, PEX16, KLHDC1, FAM124B, YY1AP1, CTSE, ETHE1, FBXL5, C1QTNF4, KPNB1, VPS41, GGT7, ATAD1, GRINA, RAB18, PPARA, MIEF2, RAB29, TRPV1, ZFP1, PGM2L1, ATP6V1C2, STN1, STAT5A, ARMC1, ULK4, GPER1, UFSP1, ZGPAT, NME3, FAM91A1, BRSK1, CCDC15, DNMT1, MRPL41, CENPQ, NDC80, RPS14, ACAP3, UFL1, NEO1, PLAAT3, TOMM22, BCL11A, FXN, PSENEN, SOCS2, ZGLP1, NFE2L1, GPD2, CYB561, RALBP1, CTTN, OLFML2A, NACAD, MCRS1, ODF2L, SMIM8, RASGRP4, COLGALT1, BRWD1, NGFR, LYSMD1, P2RY2, IQCK, IRF3, WTAP, ARFGEF1, SAMD15, TIA1, C5, SGCA, CCNH, NAA40, PTPRC, AFF4, N4BP2L1, MACF1, IFITM3, ARMC12, FAM20B, RPP25L, MAP4K2, DHX57, NADK2, LMAN2, ZNF117, MYBL1, RNF144B, ARPP21, ADAMTS5, NKAPD1, ANKRD44, STOM, GNB1L, ALOX5, PHF21A, TSPAN15, RAB11FIP2, USP4, RAB40C, ZDHHC13, TXNDC15, KDM1B, CHCHD4, CELSR2, PDGFB, CFAP58, MYO1H, CXCR2, MIF4GD, ATG2B, RAPSN, ICE1, DYNLRB1, TRAM1, RELA, TOP2B, ARL13B, RBM39, MAU2, ENTPD6, LRP12, NR1D2, SLC35G5, COX6B2, CPTP, SELENOT, PKNOX1, ZNF532, SPAG8, NDUFC1, KCNA3, SHISA7, ARHGEF3, NUP85, BTF3L4, TBXAS1, VPS13A, PSMD5, KIF23, NUP205, FAM184B, RAB3GAP1, PPP1R16A, VAV3, FARSA, PEX14, PURA, PIGL, CBFA2T3, KDM1A, SLC25A37, MAP3K20, EIF2B2, DIDO1, DCBLD2, MIX23, IK, SERPINB2, FAABTP, GGCT, SLAMF7, SEPHS2, TFIP11, ETV5, PRKG1, CELSR3, MYL5, PTTG1, RB1, ITGAL, CFH, PPID, CDAN1, F2R, CFAP70, ZNF740, HMGCL, ICAM1, NME1-NME2, ARID2, FRMD3, HNRNPUL2, FOXN2, TMED9, DTX3, COMMD7, OVCH1, NR2F6, GNAI3, ASAP2, RSU1, CACYBP, CAVIN2, TMEM106B, HYKK, STIM1, SLC35G2, FNBP1, ZNF213, PAFAH1B1, ZZZ3, PTPRN, SLAMF1, MMP9, EPCIP, CNP, DNAJB12, SMAD4, ZC3H6, ABTB2, ASAP3, CLEC12A, MPPED2, MAPK13, TMEM237, NHERF4, ALDH2, DOK4, IGF1R, FREY1, PAGR1, LGMN, UBA6, MTMR9, TANK, TBXT, ZNF609, GKAP1, USO1, FITM2, TPRN, GPR108, C9orf43, BRI3, CITED2, ETFDH, NUAK1, MEGF9, KLHL11, TNRC6C, RHPN1, LRRC43, MOCS1, CARMIL3, NPHP4, YPEL3, CYB5A, SLCO3A1, ENPP4, GINM1, ARHGAP39, CCNA2, C1orf105, POLR2B, SLC22A15, RC3H2, CUL3, ECE2, TMEM39B, AKTIP, OTUD7B, SMAD3, NT5C, FCHO1, TRIP6, TATDN1, UNC50, PNKP, SHC2, USF2, JMY, BTBD10, CACNA1D, CCDC6, THAP9, OAS2, FAM149B1, NAV1, PPP1R13L, ADHFE1, TMC6, TAPBPL, ZDHHC11, ELOVL4, IDH1, ZNF350, SLC19A1, SRSF2, NOXRED1, USP12, POLG, STAT6, RDH10, LIN52, WDR5B, CELA1, NCOR2, ABHD12, FAM117A, SYDE2, SCGB1C1, ASXL2, FCGR2A, RSAD1, NEK7, MED1, PIGC, AXIN2, FGFBP3, HRAS, PARP10, CALR, SCLY, SFXN2, SHTN1, FBLN2, RFPL4A, ISM1, SAMD8, BMPR2, PRRC1, TNFRSF10A, MAN2B1, COMTD1, TAF13, COPS7B, C17orf107, HYLS1, PRR11, ANKRD13A, PIGS, CAMLG, MEX3C, SP2, DNM3, DYNC1H1, ROGDI, ANKRD17, RRN3, VILL, DUSP2, CFAP92, CDKN1A, CD93, LAMTOR3, ICAM4, RWDD2A, NUDC, JAG1, FKBP1A, ARRDC4, CDCA2, SH3PXD2A, TANC2, E2F2, TGFB2, AKR1C2, ZFP30, RALGPS2, A4GALT, RAPGEF1, PSMB4, CCL28, PDHX, FSAF1, ZC3H12C, NBPF10, N4BP1, SLC11A2, EPHB4, RGS12, PROCR, PNPLA7, RANBP3, GINS1, DNTTIP1, ATP9B, GP6, TOX, FNBP1L, RPL13, CNR1, BRAF, RPS5, TRIM47, THAP4, OPRL1, BRD9, MTMR11, RSRP1, KXD1, SULT1A1, PACSIN2, DOCK1, TMEM63B, LCA5L, TMEM259, AK3, DYM, GRHPR, ZNF418, PHF11, PBX2, NEIL2, GLYR1, ACSF2, LGALS8, ZNF177, USP7, RNF169, CBS, NCKAP1, STIL, TRAPPC5, MICAL2, SEZ6L, ALG3, ASIC1, SOX6, PPP2R2B, BZW2, IGHMBP2, LRR1, ZBTB7A, SETBP1, CAPN12, RFX8, IL1R2, DNMT3B, CHAF1A, ARFIP1, SLC33A2, FAAP20, AKAP11, RPA2, MARCHF8, TMEM91, ZFTRAF1, GLIPR1, RIC8A, ODAD4, MICU1, POLR2D, COL4A4, THAP3, WBP4, TRIM23, PRMT5, CBX1, COA5, MPHOSPH6, MAPKAPK2, ILF2, NELFCD, POMGNT2, KIFC2, MRPL27, CTNNB1, ZC3H11A, MXRA7, LRRC70, TSPAN3, GSTO1, NFU1, NGLY1, NDST2, ZNF90, MRM1, IMP3, CEP85, ALDH6A1, MS4A4A, TOGARAM1, C19orf12, TCN2, CACNA1E, TRIM8, PPP4R1, PTGFRN, CD101, DCXR, TRMT11, NTN5, CCAR2, GRPEL2, IL10, TMC8, WDR74, ARHGAP15, PTDSS2, HSD17B3, AGFG1, ENPP5, FAM171A1, LRP1, BNIP3, LRSAM1, SPATA33, MTA2, TNRC6B, EPC2, ZNF79, ENO4, UTP4, PUSL1, FDPS, SYT17, RCBTB1, CD226, PITPNA, FBXO48, SCFD1, PHB1, ALOX5AP, BCL6, SIK1, NDUFB8, RNFT1, TMEM79, ZNF189, TRAPPC3L, OR2W3, SLC38A9, LRRC14, GALNT3, CPAMD8, SF1, PRELID3B, PDIA6, CAMK2D, FGF17, DHRS12, CANX, WDR83, HTT, HYCC2, BARD1, PRADC1, CAPS, CFAP97, OTOF, C14orf93, ENPP2, UPF3A, SMURF2, FBXO40, ITGAM, HABP4, KIAA0040, OXTR, B3GNT8, PNRC2, PHF14, RBMXL1, FADS1, RASL10A, ANKRD22, GAB2, LRIG1, CNPY2, SULF2, PLA2G15, EPRS1, SOX8, EFHB, KCNH3, PDE6G, NCKAP5L, THUMPD3, SOS1, KPNA4, STX1A, THAP12, ARHGAP24, ABHD15, PSMA4, MTDH, SENP6, TTC13, RNASEH2B, SSNA1, SPATA13, MRPS6, MYBPH, SKP2, FADS2, FGFR1, NHLRC1, SEC31B, SMYD4, CSTPP1, IVD, LGALS9, ALKBH4, ZNF26, ENGASE, TDRD3, PRKRIP1, MAP3K13, TBKBP1, DIS3L, NEURL4, MINDY2, GON7, ATP13A1, SMC2, ARID4A, KIF2A, CPT1B, DSTYK, MTRF1L, SESN1, EIF3B, APOBEC3G, KREMEN1, HARBI1, DNAJB13, UBE2E1, KLF9, MMP24, SULT1A4, PSMG1, MANEA, RNF4, SLC45A3, POLR2J3, CRABP2, TIGD3, MTA3, HMGCS1, PREPL, NUCKS1, TMED6, AVL9, GAS6, WDR7, CMYA5, ZNF571, EBAG9, MDH1, AJAP1, H2AX, RSF1, ST6GALNAC4, MECR, ZFP14, SLC44A1, CALML6, CIAO3, TCF3, TCAIM, GRAP, PIGN, UNC93B1, SASS6, CRIM1, LRRC69, PRAG1, UCK2, CCDC157, KRCC1, C12orf60, ZNF142, GLB1, METTL13, ZNF84, STAC, XKR8, BUD31, DEPP1, SAXO6, DEF8, THRB, CMSS1, SLC1A5, MED4, POU2AF1, TRIOBP, BOLA3, PRPF38A, MED22, BANF1, HMBS, ITCH, ZSCAN16, AZIN1, RPLP1, SGSM3, ANKRD10, CMPK1, GBA1, MRPL21, DPM3, ASGR2, KAT2B, RETREG2, CCNF, TRIM59, MSL1, TRMT1L, LTF, NUCLEOLIN, PNMA8B, RHOQ, SDHA, TSPAN9, AKIRIN2, OPA1, GP1BA, CXCR5, SMC4, CYLD, L3HYPDH, AURKA, H4C15, NAP1L1, FKTN, MGAM, SMG1, AHCYL1, B3GALNT2, SH2B1, PPP2R2D, TMEM161A, PCNX3, MIER1, DCTD, ADD2, RRAS, POLR3D, CCDC88C, SRRD, RASIP1, FAM221A, GALT, MSL2, RASGRP2, TRIM26, LIX1L, DEGS1, RAD54B
Column: 41392_2025_2547_MOESM3_ESM.xlsx-Supplemental_Data_4-Unnamed_12

Genes (1182): FLCN, TSPAN32, BAX, API5, PRDX1, SH2B1, LMNTD2, TANC2, RCBTB1, MCM6, PSMD3, CEP89, NCKAP1L, CALM3, BOP1, ZNRF1, ZSCAN9, RANBP3, SERPINB9, TBC1D30, IL2RA, GNS, NPHP3, LRRC42, H4C12, THOC6, CDIPT, RSPO4, NFATC1, EXOC1, SETDB2, GALNT7, TMCO4, IREB2, TAP1, LYPD2, YPEL3, POGLUT1, FAM110C, TRAPPC2L, SMYD4, LRRC2, GFI1, ZZEF1, IKZF3, PHACTR1, PPIP5K2, CLP1, CDK19, THEM4, PALM, GBP4, EBPL, FAM241A, NT5DC1, UBE2D1, GGPS1, MPPED2, ERAP2, EXOSC3, CDC123, ZNF805, DSTYK, PYGB, TPM1, DDX60, RBMS2, PSMC5, EYA2, CENPP, ZDHHC2, UBR3, CNST, DBN1, SLC25A26, COL5A3, CCDC18, ORMDL3, SQSTM1, BCL2L1, YIPF4, GAB1, KLHDC7B, ERGIC2, PBX1, BIRC6, PEAK3, TTLL9, ARL11, TNFRSF1A, SHTN1, FAT2, DEPDC7, H2BC12, FOXI1, OTUD6B, CNOT4, MYRIP, CCT4, BRD1, CDC25B, DNAJA3, PIWIL2, LOXL4, SNX13, MPDU1, ALDH16A1, C15orf61, RNF175, SMPD2, ARL8A, CSTF3, FNDC11, BTBD1, PRKCZ, PIK3C3, TMCO6, FKBPL, UNG, FCGR2A, NAP1L5, HEBP1, INTS1, SENP1, RABGAP1L, PRKG1, SAMHD1, FAM20A, AIM2, CARD11, GINS1, RNF13, CCND3, NOXRED1, DGLUCY, RBM39, FAM234B, LRRC58, HLA-DQB1, H3-3B, XKR9, ZC3H7A, NRIP1, HRAS, ZMYND8, KCTD13, CSNK1G3, CORO1A, WNT7A, CITED2, CRIM1, HELZ2, HBS1L, NACC2, ABHD10, RPUSD4, ZNF554, CEP70, ST7L, BCL9L, B3GALT2, CAPS2, WDR97, CABP1, ATP6V1G2, NCOA1, SSNA1, STRN3, ALDH8A1, DENR, CAPN3, IPO7, EPB41L3, WWP2, TNIP2, POLR2B, ZC3H12D, ATP6V1C2, SLC39A3, AGA, ZNF738, INKA1, ALOX15B, RFX2, SUPV3L1, ZNF844, P2RX4, HPS6, GSDMB, ADAM15, HES6, KIF27, NUDT5, FAIM, SRPK1, ADCY7, MTMR9, AIG1, TPSB2, CYP2D6, MTX1, IER3, ZNF581, PTGES, ZNF668, ANKRD16, ZNF143, JPT1, SLC40A1, NSMAF, ST6GALNAC4, GGT1, CNKSR1, LARP7, H1-7, LIN54, GNPTG, CYB5A, NUDT13, CDK12, STOM, SLA, UBAC1, DRICH1, KLHL18, FRMD4B, DGCR6L, PREX1, PPTC7, FIG4, RAD23B, PPP6C, HMGCS1, SRSF10, SRP19, THOP1, HFE, LKAAEAR1, TPRN, LYST, ARAP3, ANKFY1, ZNF619, PDE12, RIOK3, PHRF1, JRK, TCP11L1, FAM153A, NBPF1, NMRAL1, ZKSCAN4, POLR2J, SCMH1, TMX2, SLC39A8, CTNND1, ADAM28, FAAP24, CENPC, SUCLG2, MRPS18C, ANAPC13, NMUR1, ZNF771, SIPA1L2, CEBPZ, MRTFB, MRPL55, SDC3, GOLGA8B, TFAM, FEM1B, THBS3, PCMT1, CR1, PDK2, NR1D1, GRB2, KLF7, SNX2, TMEM81, KANK1, SNIP1, ACOT4, SSB, C5orf34, ZRANB2, ZBTB4, EIF3C, MLEC, SMYD2, PGBD1, GYS1, BBS7, MIEN1, PARP1, ZBED2, TYSND1, LNPEP, CUX1, SRSF4, CAMK1D, RO60, GJC2, TFF3, HSPA1B, DR1, C19orf38, AMD1, SH3YL1, ROM1, SPATA24, ZNF280D, SSC5D, ZFP91, SCLY, CASC3, NUP43, MROH8, KRTCAP2, IFT38, KLHDC1, QRICH1, PELI2, RAP1GAP2, MAD1L1, MAFB, ACSF3, ENO4, CRHR2, NEDD9, CXCL9, DARS1, FBP1, FNBP1L, SLC35A5, BCL11A, SCAND1, LETMD1, DPH1, INO80E, ZFTRAF1, NPIPB7, EME2, FOXO6, GRIN3B, ANKLE2, NFKBIE, NOTCH4, DENND2D, GCNT2, IBA57, VIM, KLHDC8B, NUBP2, FN1, TUFM, ZGPAT, IL17RB, CYB5D1, TMED9, GIT2, AHSA1, GNAZ, MKRN2, SDC2, KLHL25, ABLIM3, B3GAT3, MICAL1, TAL1, SH3RF3, TMPRSS6, CPNE1, INTS5, ZBED11, MOCOS, BCKDK, PCBD2, CERS5, RPIA, BRD7, RABEPK, CCND1, VPS26A, SIVA1, MTX3, USP46, LAMC1, RYK, TRAF3IP3, CFAP251, SIGLEC7, GALNS, ZNF746, PNMT, KIF2A, SGF29, TXNDC15, ARHGAP39, ERAP1, C9orf78, IARS1, PARVB, SULT1A1, IL1R2, STMN3, PHACTR2, ZNF71, NOMO3, LTBP4, DNAJC18, STK11, SIAH3, TOP2B, TFG, UBE2G2, DGUOK, RPL12, ZMIZ2, TMED8, FBXO28, POLR2A, ATF1, SEPTIN9, PHF11, SHISA7, PRMT7, ACAD8, COX8A, IL1R1, EIF6, LRFN4, DCTPP1, NDUFA5, SBF1, EEA1, PMEPA1, CHP1, GALK1, RPRM, ADAMTSL4, NECTIN3, TAF1C, LANCL1, JKAMP, ALDH3B1, GNPDA1, ZNF768, ARRDC4, NPM2, HIP1R, CLDN10, TMEM259, ZNF836, ZNF800, PBX2, CEP250, TMED1, PIP4P2, IPO8, PRPF6, PRSS36, TAPT1, HDDC2, SELENOK, ENSA, RPL37A, RYR1, RAMAC, MICALL2, NLRC3, B3GNT5, ENDOU, ZNF483, PIN1, NOP14, GRK6, WASHC4, GLRX2, HEMK1, ATAD1, TTN, BCAR1, SFXN4, DAAM1, CALML4, RASSF7, CEP63, TAF7, UBR2, C11orf21, DPP4, SCAI, LRRC56, TBXA2R, TIRAP, BTN2A2, ITGAL, PMPCA, TOR1A, DPYSL4, KANSL1, HSF2BP, NIPA1, GFM1, ZNF335, CD81, CHRNB1, ZNF79, WDR48, GLIPR1L2, ZNF664, MED1, ZNF76, GYG1, NCAM1, PIAS2, DDHD2, PELO, MOV10, IL18, NT5M, PBX3, COMMD2, SERPINC1, TTYH2, PIK3CB, SDC4, CTDP1, MMP9, ZNF641, PIGL, RPS26, SGCA, ATXN1L, CAVIN2, ADO, PPP1R16A, ZNF626, EEF1G, TTC17, GRTP1, SYT17, MRPL9, IL15, PTGR3, ZDHHC5, CCDC126, CAPG, CHKA, CD79B, TARP, RHEB, TLCD4, MTSS1, PLEC, CCL28, MMP24OS, CREB3L2, JAM3, ATP5MJ, HM13, DGAT1, PUM2, ABRAXAS1, TUT1, UNC119B, PGAP3, GDF11, PSMD9, OPRL1, PLD1, MEFV, CAPRIN2, CATSPERE, TRAPPC2, HSD3B7, SRR, QSOX1, FNBP1, NUP205, LAMB3, SMARCC2, SF3B3, TRMT1L, TRIP11, C8orf82, ASB13, WDPCP, THEMIS, ATP2A1, SH2D4A, INO80, GPATCH2L, DRAM2, FBXL5, SF3A1, CTPS1, PLEKHH2, ABHD2, TSHZ2, EMC2, AKR1B1, IRF7, MEX3C, MT1E, MEF2C, TP53I11, PPM1H, TRAM2, ZNF555, PPP1R3B, ABCB9, MN1, PLXNB2, ADSS1, STAM, TNKS, CLSTN1, CHKB, PRDX6, CAPS, ZC3H12C, DTX4, WDR43, TIPE2, NAT14, DTNB, MLLT6, APOBEC3A, C12orf75, SLFN12, ZBTB6, GOLGB1, COL6A1, SULT1A2, GYPA, GUCY2D, DMAP1, ABHD12, S1PR3, PLEKHA6, HLA-DOB, HEATR6, EDEM3, TCF12, SLC2A9, FOXN2, CD14, CHIT1, IVD, FBXL15, LRCH4, DIP2B, CCNYL1, KATNA1, CFAP100, POU5F1B, GOLGA4, WAPL, CAPN12, TMT1A, BANK1, POLR3D, PPP4C, PCGF2, GSTA4, NPC2, PPFIA1, RSRC2, ZBTB10, RDH14, RELT, PLAU, PLCG2, DDIT4L, EEF1A2, LCLAT1, GJB6, AKR1A1, RNMT, UBAP1L, APPL2, ZFP36L1, LRRC27, MON1A, STMP1, TDRKH, C19orf73, FLOT1, CEPT1, SH3PXD2B, UBXN2A, LGALS8, XPNPEP1, PCIF1, CAMKK2, GBA1, C5, THRA, ALPK1, ARMC12, KLF9, MSRA, NOA1, FHL3, ARMC2, ZFP82, HDAC3, SMARCAL1, BAG4, PDLIM7, SLC35A4, ALG8, MESP1, PRDX3, CNN2, OBSCN, GABPB2, MIF4GD, RPS15A, INTS15, CHD3, ATP2C2, ID2, GNGT2, SETD9, ABRACL, TRAM1, AURKC, ACOT2, ASNSD1, GRAMD2B, ZNF213, AZI2, ARL3, CCT7, TIGIT, ZNF43, PPP1CC, CHFR, SOX15, RPL14, BMP6, USF1, GAPVD1, PIH1D1, KY, ERBB3, SDCCAG8, CRB2, ARF4, RNF44, CTTN, CDV3, TAF2, DRD4, DGCR8, ATP8B4, HLA-A, RPF2, LGR6, CD44, AHCYL1, RNFT1, WDCP, SLK, NPL, FAM149B1, KIAA0040, RASGRP3, AMH, RMC1, GREP1, TRIM46, AFF3, SCRN1, SLC9D1, APBB3, IGFBP7, ZNF688, PDE4A, FANCE, BCL7C, SAMD14, LYNX1, NCOR1, YY1AP1, ECD, INTS10, RAB3IL1, UBE2F, GLI4, TMED5, ARHGEF7, LRIF1, CD70, EDEM2, SHPRH, ATP6V1C1, PRADC1, GLUL, RBBP5, ANKRD12, FBXL17, RPL10A, HSPA6, WDR5B, LRRC37A, CAB39L, TMEM250, FKBP1B, CLDN23, PAFAH2, EVI5, POLM, PDZK1IP1, LYG1, NRM, DENND6B, SLC22A31, NEIL2, DNAAF1, PRSS22, CELSR2, ZBTB38, FAM13A, HACL2, RBL1, TRIM68, AP3D1, CAPRIN1, TPSD1, PRPH2, SLC7A6, ENDOG, ZBTB24, HOXA9, SNX21, LIMA1, TESK2, PRSS16, SCD5, ARL6IP4, RAB11FIP3, CCDC180, TRIM26, ACP1, CD55, ZNF708, PLTP, TUBD1, PHKG2, BIRC7, SH3BGRL3, CCM2, ATP23, EXOC6, GCHFR, SH3GLB2, DISP2, NAV2, CTSH, STT3A, TOB1, EEPD1, AP1AR, PDCD5, ACTR8, WDR81, ASPSCR1, UQCC3, MMP25, IL23A, PDRG1, CACNA1D, HCFC1R1, NNT, JMJD1C, LDAF1, NOG, ABHD18, RGS10, DNAAF5, FAF1, SPNS1, WDR25, METTL5, CCNA1, DIPK1A, RPA1, GIMAP5, INTS2, TSPAN5, TSHZ1, STRIP1, PHYHD1, RNF5, HSF1, PRAG1, BSCL2, TIGD2, EVC, CNTRL, GPM6A, SLC29A1, DEGS1, RNF38, FNTB, ALDOB, JMY, COPZ2, NUDCD3, SAMD15, MELTF, CIMAP1B, CSRP1, CACNA1H, UQCC1, MAP2K5, CCDC42, PARP12, CNOT1, GIN1, CCDC47, KCNS1, NEGR1, ATG101, CYB5D2, PHLDB3, HK1, UBA7, MAPK1, VAV3, ZNF471, FAM86B1, RABGGTA, ADPGK, IQGAP2, UNC13D, KIFC2, ZC3H12A, SLBP, LPL, PLD6, SMPD3, TCHP, CCNT2, COL17A1, ILDR1, CPT1B, RPAP2, CNTROB, PLEKHA3, SYT11, CASP7, NUP35, HLA-E, KREMEN2, LRRC14, TENT4B, NFKBIZ, PWWP2B, IL32, RNF4, FBXL20, SLC27A3, STAP1, SLC75A1, STARD3, NOL8, PRKAB2, MTHFS, NRBF2, NCKIPSD, ACACB, KPNA3, DESI2, COL27A1, PPP1R1B, BST1, WARS1, TESC, CRYL1, NSF, CARD9, S100A10, EIF3CL, IGFBP3, LRRC45, ZHX2, MDH1, ENTR1, AXIN2, CHD1L, DIAPH1, SETD1A, KCNAB3, TTC3, KLF11, IPPK, MMP24, GLB1, MIX23, XRCC1, RNH1, RNF141, MGRN1, GLIPR1, GOLGA1, HOXA10, RPL22L1, IL6R, CNPY4, PTPN13, SLC33A2, GRPEL2, GEMIN7, PDIA6, COX14, LYRM9, LIMD2, TBC1D14, HAGH, OTUD4, WHAMM, CD63, C1D, ENPP2, PKD2L2, SLC2A8, MRPS14, HTR6, RMDN3, TACC3, ATP5F1D, SMG1, SHB, PPP1CB, C1GALT1, HNRNPK, SLC38A1, DNAH2, ARL6IP1, NUP50, ACTN4, ASCL2, MSANTD3, DHRS7, P2RY14, HGH1, TMEM63B, NACAD, SH3PXD2A, ATP13A2, ZNF208, NAV1, MPHOSPH9, SAXO6, SIGLEC6, CPEB4, TCF7L2, TRAF3, CRY2, APOBR, LRFN2, DAP3, HBEGF, NANOS1, CFH, UBAC2, NDE1, ANO9, ARHGAP12, TM6SF1, B4GALT4, SAP18, PNPLA7, ZNF146, ITGAX, SGCD, BRIP1, LPAR5, ZDHHC8, THUMPD3, POFUT4, MICU3, UTP23, ITFG1, BZW2, MYL6B, PAIP1, MED24, BTN3A2, TMEM68, PSMB9, ZNF337, HELZ, MRPS7, STX4, NDST2, C16orf95, RNF2, ZNHIT1, ZXDC, SMAD3, ZNF24, ARF1, EML3, HCK, NFYA, SOX7, BAG6, SPPL3, BLK, FLI1, CXCL10, CFDP1, ADD3, PIGK, MRAS, CD96, P2RY13, RGMB, PCDHGB6, INPP5K, PSMA4, P2RX5, AK1, EPB41, EPHX2, TMEM94, HACD1, GPR141, VKORC1, CLOCK, TANK, CCDC117, TIFA, CD36, CRACR2B, ACOT1, ZNF493, VIPAS39, ZNF438, EPB41L2, ZBED3, GINM1, FBXO25, STN1, ADAMDEC1, SLC25A51, SLF1, ERBB2, ITGA1, MRPS30, FCER1A, SEMA4F, MED17, NPIPB15, SPRY2, STRADA, AP1G1, CYBC1, RNF215, FAM53A, ST6GALNAC6, NDUFAF3, AAGAB, KMT5A, EIF3E, MMS19, QNG1, MYH10, ZCCHC8, SUOX, TESPA1, CRYBG3, GBGT1, TMEM129
Column: 41392_2025_2547_MOESM3_ESM.xlsx-Supplemental_Data_5-Unnamed_2

Paper: PMC12819415 (part 3 of 7)
